Paper: PMC10025971 (part 4 of 16)
Source: Rummagene, which extracts columns of genes from supplementary tables. Genes are given as human symbols even where the study used another organism, and not in the table's order.

Column: mmc13.xlsx-LIHC-id
Caption: Table S12. Changes of mRNA in the high CPI group across TCGA 33 cancer types, related to Figure 5
Genes (2073): A1BG A4GNT AADAC AASS ABAT ABCA12 ABCA6 ABCA8 ABCA9 ABCB11 ABCB4 ABCB5 ABCC1 ABCC4 ABCC6 ABCG2 ABCG5 ABCG8 ABHD1 ABHD14B ABHD6 ACAA1 ACAA2 ACAD11 ACADL ACADS ACADSB ACAN ACAT1 ACBD4 ACE2 ACKR1 ACMSD ACOT1 ACOT11 ACOT12 ACOT2 ACOT6 ACOX2 ACSL1 ACSL4 ACSL5 ACSL6 ACSM1 ACSM2A ACSM2B ACSM3 ACSM5 ACSS3 ACY1 ACY3 ADAM12 ADAM17 ADAM22 ADAM28 ADAM9 ADAMDEC1 ADAMTS14 ADAMTS16 ADAMTS3 ADAMTS5 ADAMTS6 ADAP1 ADGRB2 ADGRF4 ADGRG7 ADH1A ADH1B ADH1C ADH4 ADH6 ADHFE1 ADI1 ADIRF ADM2 ADORA2B ADRA1A ADRA1B ADRB2 ADTRP AFF2 AFM AFP AGMAT AGMO AGPAT4 AGR2 AGXT AGXT2 AHSG AIM2 AJM1 AKR1C2 AKR1C4 AKR1D1 AKR7A3 AKR7L ALAS1 ALB ALDH1A1 ALDH1L1 ALDH2 ALDH3A1 ALDH3A2 ALDH3B2 ALDH4A1 ALDH5A1 ALDH6A1 ALDH7A1 ALDH8A1 ALDOB ALOX5 ALPL AMACR AMBP AMDHD1 ANG ANGPTL1 ANGPTL3 ANGPTL4 ANGPTL6 ANKLE1 ANKRD22 ANKRD24 ANKRD29 ANKRD36 ANKRD36B ANLN ANO9 ANXA10 ANXA13 ANXA8 ANXA8L1 AOX1 AP1G2 AP1M2 APCS APLP1 APOA1 APOA2 APOA4 APOA5 APOB APOC1 APOC2 APOC3 APOC4 APOE APOF APOH APOM AQP11 AQP6 AQP7 AQP8 AQP9 AR ARFGEF3 ARG1 ARHGAP11A ARHGAP11B ARHGAP33 ARHGEF2 ARHGEF38 ARHGEF39 ARID3A ARID3C ARL14 ARL6IP6 ARMC9 ARNT2 ARSJ ARTN AS3MT ASF1B ASGR1 ASGR2 ASL ASNS ASPDH ASPG ASPM ASS1 ATAD5 ATOH8 ATOX1 ATP6V0D2 ATP6V0E2 ATP7A AUNIP AURKB AVPR2 AZGP1 B3GALNT1 B3GALT5 B3GNT3 B3GNT5 B4GALNT2 B4GALNT3 B4GALNT4 BAAT BAIAP2L2 BANK1 BARD1 BARX2 BBOX1 BCAS1 BCKDHA BCL11A BCL2L14 BCL9 BCO2 BDH1 BEND3 BEX2 BHLHE41 BHMT BHMT2 BICC1 BICD1 BICDL1 BICDL2 BIRC5 BIRC7 BLM BMAL2 BMF BMP7 BMP8A BMP8B BOK BPHL BPIFA2 BRCA1 BRCA2 BRIP1 BRSK1 BSPRY BTBD16 BTNL8 BTNL9 BUB1 BUB1B C12orf56 C12orf75 C14orf132 C18orf54 C1QL4 C1R C1S C1orf105 C1orf116 C2 C21orf58 C2orf15 C3 C3orf52 C4A C4BPA C4BPB C4orf46 C5orf34 C5orf58 C6 C6orf132 C6orf141 C7 C8A C8B C8G C9 CA12 CA14 CA4 CA5A CA9 CABYR CACNB1 CACNG4 CADM1 CADPS CALCR CAMK2B CAPN6 CAPN9 CARMIL1 CASP2 CASP8AP2 CAT CBLN1 CBLN4 CBR1 CBS CBX2 CBX6 CCDC112 CCDC14 CCDC152 CCDC163 CCDC177 CCDC183 CCDC185 CCDC196 CCDC40 CCDC74A CCDC74B CCDC78 CCL14 CCL15 CCL16 CCL20 CCL26 CCL28 CCNA2 CCNB1 CCNB2 CCNE1 CCNE2 CCNF CCNI2 CCNT1 CCT6B CD109 CD14 CD177 CD1A CD24 CD300LG CD5L CD80 CDC20 CDC25A CDC25C CDC42BPG CDC45 CDC6 CDC7 CDCA2 CDCA3 CDCA4 CDCA5 CDCA7 CDCA7L CDCA8 CDCP1 CDH10 CDH12 CDH17 CDH18 CDH23 CDH6 CDHR5 CDK1 CDK19 CDK5R1 CDKL1 CDKL5 CDKN2A CDKN2B CDKN2C CDKN3 CDNF CDO1 CDS1 CDT1 CDX2 CEACAM6 CEACAM7 CELF4 CELSR3 CENPA CENPE CENPF CENPH CENPI CENPK CENPL CENPM CENPO CENPU CENPW CEP126 CEP135 CEP152 CEP55 CEP85L CES1 CES2 CES3 CES4A CES5A CFAP45 CFB CFH CFHR1 CFHR2 CFHR3 CFHR4 CFHR5 CFI CFTR CGAS CHAD CHADL CHAF1B CHCHD10 CHEK1 CHI3L1 CHML CHRNA4 CHST11 CHST4 CHTF18 CIDEB CIMAP3 CIP2A CIT CKAP2 CKAP2L CKMT1A CKMT1B CLDN10 CLDN11 CLDN14 CLDN15 CLDN18 CLDN2 CLDN4 CLEC2L CLEC3B CLEC4G CLEC5A CLGN CLSPN CLSTN1 CLYBL CMBL CMTM1 CNDP1 CNGA1 CNKSR1 CNR1 CNTNAP1 CNTNAP4 CNTRL COCH COL10A1 COL11A1 COL16A1 COL22A1 COL24A1 COL26A1 COL27A1 COL28A1 COL4A5 COL4A6 COL8A2 COL9A2 COLEC10 COMP COX7B2 COXFA4L3 CP CPA2 CPAP CPB2 CPLX2 CPN1 CPN2 CPS1 CPT2 CR2 CRACD CREB3L3 CRHBP CRIPTO CRYAA CRYL1 CRYM CSAG3 CSF2RA CSMD1 CT55 CTAG1B CTAG2 CTH CTHRC1 CTLA4 CTNNA2 CTNND2 CTSE CTSF CTSG CTSV CUX2 CUZD1 CXCL1 CXCL13 CXCL3 CXCL5 CXCL6 CXCL8 CYB5A CYB5D2 CYP11A1 CYP17A1 CYP19A1 CYP1A1 CYP1A2 CYP26A1 CYP26B1 CYP27A1 CYP2A13 CYP2A6 CYP2A7 CYP2B6 CYP2C19 CYP2C8 CYP2C9 CYP2D6 CYP2D7 CYP2E1 CYP2J2 CYP39A1 CYP3A4 CYP3A43 CYP3A5 CYP4A11 CYP4A22 CYP4F11 CYP4F12 CYP4F2 CYP4F3 CYP7A1 CYP8B1 CYRIA DAND5 DAO DBF4B DCLRE1C DCXR DDC DDIAS DDN DDR1 DDT DDX11 DECR1 DECR2 DEFB132 DENND1B DEPDC1 DEPDC1B DEPDC7 DGCR6 DHODH DHRS1 DHRS12 DHRS2 DHRS4 DHRS4L2 DHTKD1 DIAPH3 DIO1 DIRAS2 DKK1 DKK4 DLG3 DLG5 DLGAP5 DLK2 DLX4 DLX6 DMBT1 DMBX1 DMC1 DMGDH DMKN DNA2 DNAAF4 DNAH7 DNAJB13 DNASE1L3 DNM1 DNMT1 DNMT3B DNMT3L DPYS DQX1 DRC10 DRP2 DSG1 DSG2 DTL DTX3 DUOX1 DUOX2 DUOXA2 DUSP9 DYRK2 DZIP1 DZIP1L E2F1 E2F2 E2F7 E2F8 ECHDC2 ECHDC3 ECHS1 ECI2 ECM2 ECT2 EDA EEF1A2 EEIG2 EFHC2 EFNA5 EGF EGFL6 EGLN3 EHF EHHADH EIF3C EIF4EBP3 EIF5A2 ELAPOR1 ELAPOR2 ELF4 ELFN1 ELOVL3 ELOVL7 EMCN EME1 ENO2 ENO3 ENPEP ENPP5 ENPP6 ENPP7 ENTPD2 ENTPD3 EPB41L2 EPCAM EPHA6 EPHB3 EPHB6 EPHX1 EPHX2 EPN3 EPO EPPK1 EPS8L1 EPS8L3 ERCC6L EREG ERICH5 ESCO2 ESPL1 ESPN ESR1 ESRP1 ESRRG ESYT3 ETFB ETFDH ETNK2 ETNPPL ETV3 ETV4 EVA1A EVC EVC2 EVPL EXO1 EXOC6B EYA1 EYA3 EYA4 EZH2 F10 F11 F12 F13B F2 F2RL1 F7 F9 FA2H FABP1 FABP4 FABP6 FAH FAHD2A FAM107A FAM111B FAM117B FAM133A FAM171A2 FAM178B FAM24B FAM81A FANCB FANCD2 FANCE FANCG FANCI FAXC FAXDC2 FBF1 FBLN1 FBN2 FBP1 FBXL2 FBXO31 FBXO41 FBXO43 FBXO5 FCAMR FCGBP FCHO1 FCN2 FCN3 FDCSP FDX1 FER1L6 FERMT1 FETUB FFAR2 FFAR4 FGA FGB FGD6 FGFR2 FGG FGGY FGL1 FH FHAD1 FHDC1 FHIP1A FHOD3 FIBCD1 FIGN FITM1 FKBP10 FMN1 FMNL2 FMO1 FMO3 FMO4 FMO5 FNDC5 FOLR1 FOXJ1 FOXM1 FOXN4 FOXQ1 FRAS1 FREM1 FREM2 FSD1L FSIP1 FST FTCD FUOM FUT2 FUT3 FUT4 FXYD1 FXYD2 FXYD3 FYB2 FZD1 FZD2 FZD6 FZD7 G6PC1 G6PD GABARAPL1 GABRA3 GABRB3 GAD1 GADD45G GAGE1 GAGE12D GAGE12J GAGE2A GAGE2B GAGE2D GAGE4 GAL3ST1 GALNT12 GALNT15 GALNT3 GALNT5 GALR3 GAMT GAP43 GAS2L3 GATD3 GBA3 GBP7 GC GCAT GCDH GCGR GCK GCKR GCNT3 GCSH GDA GDPD1 GDPD3 GFRA1 GGT6 GHR GINS1 GINS3 GINS4 GIPR GJA3 GJB1 GJB3 GLDN GLIS2 GLIS3 GLOD5 GLRB GLS GLS2 GLT1D1 GLTPD2 GLYAT GLYATL1 GLYCTK GNA14 GNAO1 GNAZ GNB3 GNG4 GNMT GOLGA7B GOLT1A GOT1 GOT2 GPAM GPC2 GPC4 GPC5 GPD1 GPD2 GPIHBP1 GPLD1 GPM6A GPR146 GPR160 GPR19 GPR35 GPR84 GPRC5D GPRIN1 GPRIN2 GPSM2 GPT GPT2 GPX3 GRAMD1B GREM1 GREM2 GRHL2 GRHPR GRIA2 GRIK2 GRIN2A GRM5 GSTA1 GSTA2 GSTM1 GSTM2 GSTO1 GSTZ1 GTSE1 GTSF1 GULP1 GYS2 H2AC25 HAAO HACD1 HACD2 HACE1 HADH HAGH HAMP HAO1 HAO2 HAPLN1 HAPLN4 HASPIN HAVCR1 HCAR2 HCAR3 HCN4 HDC HECTD2 HELLS HEPACAM HEPN1 HES2 HGD HGFAC HHLA2 HID1 HIPK3 HJURP HJV HK2 HKDC1 HLF HMGA2 HMGB2 HMGCL HMGCS2 HMMR HOMER2 HOXA10 HOXA11 HOXB13 HOXB9 HOXD1 HP HPD HPDL HPN HPR HPX HR HRG HROB HS6ST2 HSD11B1 HSD17B13 HSD17B2 HSD17B4 HSD17B6 HSD17B8 HSPB9 HTR3A HUNK HYAL1 HYDIN IBSP IDO2 IER3 IFI27 IFIT1 IFT56 IFT80 IGDCC4 IGF1R IGF2BP1 IGF2BP2 IGF2BP3 IGFBP1 IGFBP2 IGSF1 IGSF3 IKBKE IL11 IL12A IL20RA IL21R IL27 IL2RA IL2RG IL4I1 ILDR1 ILDR2 IMMP2L IMPDH1 INAVA INCENP INHBC INPP5J INS-IGF2 INSIG1 INTU IP6K3 IPMK IQGAP3 ISL2 ITGA3 ITGB4 ITGB6 ITGB8 ITIH1 ITIH3 ITIH4 ITIH5 ITLN2 ITPKA ITPR3 IYD JAKMIP2 JSRP1 KCNB1 KCNE2 KCNH3 KCNJ16 KCNJ3 KCNJ8 KCNK2 KCNK9 KCNT2 KCNU1 KCTD17 KEL KHDC1 KHK KIAA0319 KIAA1549L KIF11 KIF12 KIF14 KIF15 KIF18A KIF18B KIF20A KIF20B KIF23 KIF24 KIF2C KIF3C KIF4A KIF4B KIFC1 KIRREL1 KISS1R KLC3 KLF15 KLF5 KLF7 KLHDC8A KLHL23 KLKB1 KMO KNG1 KNL1 KNTC1 KRABD3 KREMEN2 KRT15 KRT17 KRT19 KRT20 KRT23 KRT80 KRTCAP3 KSR2 L3MBTL1 LAMA1 LAMC2 LAMP3 LAMP5 LAP3 LARP6 LATS1 LBP LCAT LDHD LEAP2 LECT2 LEFTY1 LEPR LHFPL3 LHPP LHX3 LIF LIME1 LIMK1 LIMS1 LIN28B LIN9 LINGO4 LIPC LIPH LMNB1 LMNB2 LMTK3 LONRF2 LPA LPAR2 LPCAT4 LRG1 LRIG3 LRP12 LRP8 LRRC1 LRRC3 LRRC37B LRRC8B LRRIQ1 LRRN1 LY6G5B LYPD1 LYPD6 LYPD6B MAB21L2 MACC1 MACIR MACROD1 MAD2L1 MAEL MAGEA11 MAGEA8 MAGEC1 MAGEC2 MAGED4B MAML2 MAMLD1 MAOB MAP7D2 MAPK13 MARCKS MASP1 MASP2 MAT1A MATN3 MBL2 MBOAT4 MCEE MCF2L2 MCM10 MCM2 MCM3 MCM4 MCM6 MCM8 MCOLN3 MCTP1 MCTP2 MCUB MELK MELTF MEP1A MEX3A MFAP2 MFAP3L MFSD2A MGAT5 MGMT MGST1 MGST2 MICAL1 MINAR1 MIOX MIPOL1 MIS18BP1 MISP MKI67 MLF1 MLIP MLLT11 MLLT3 MLXIPL MLYCD MMD MME MMP1 MMP10 MMP11 MMP12 MMP14 MMP7 MMP9 MMS22L MNX1 MOB3B MOGAT2 MPP2 MPP3 MPPED1 MRPL46 MS4A8 MSH5 MSMO1 MSRA MST1 MST1R MT1A MT1E MT1G MT1M MT1X MT2A MTARC2 MTBP MTCL1 MTCL2 MTCL3 MTFR2 MTHFD1 MTMR7 MTNR1B MTTP MUC1 MUC15 MUC5B MUC6 MYB MYBL1 MYBL2 MYEF2 MYO16 MYO3A MYOM1 MYOM2 MYRIP MYSM1 NAA11 NAA40 NAALAD2 NADK2 NAGS NAIP NALF2 NAT2 NAT8 NBPF10 NBPF15 NCAPD2 NCAPG NCAPG2 NCAPH NCEH1 NCK2 NCR3LG1 NDC80 NDE1 NDUFAF1 NEB NEBL NECAB2 NECTIN4 NEIL3 NEK2 NEMP1 NEURL3 NFATC2 NFE2L3 NFKBID NKAIN1 NKD1 NKX3-2 NLRP2 NLRP6 NNMT NOTUM NPTX1 NPTX2 NR0B1 NR1I2 NR1I3 NRCAM NRG3 NRM NRSN2 NSD2 NSUN7 NT5DC2 NTS NUDT11 NUDT6 NUDT7 NUF2 NUGGC NUP62CL NUSAP1 NWD2 NXPH4 OBSCN OCA2 ODF2L OGDHL OGN OIP5 OLFM4 OPRPN ORC1 ORC6 ORM1 ORM2 OSBP2 OSBPL3 OSGIN1 OTC OTUD3 OTX1 OVOL2 P3H4 PACRG PACSIN1 PAEP PAFAH1B3 PAGE1 PAGE2 PAGE2B PAGE4 PAH PAK5 PAK6 PALMD PANK1 PAPLN PAPPA2 PAPSS2 PAQR4 PAQR5 PARPBP PASK PBK PBLD PC PCCB PCDHA1 PCDHA3 PCDHGA11 PCDHGA2 PCDHGB4 PCK1 PCK2 PCLAF PCLO PCNX2 PCSK1N PCSK6 PDCD1 PDE2A PDE4A PDE7A PDIA2 PDK4 PEBP1 PEBP4 PEG10 PELI1 PEMT PEX11G PFKFB1 PFKFB3 PFKFB4 PFKP PGAP4 PGC PGLYRP2 PGM5 PHEX PHF19 PHLDA2 PHYH PHYHD1 PI3 PIF1 PIMREG PINK1 PIP4P2 PIP5KL1 PIPOX PITX1 PITX2 PIWIL4 PKD1L2 PKIA PKIB PKLR PKM PKMYT1 PKP3 PLA2G12B PLA2G2A PLAGL1 PLAGL2 PLAUR PLBD1 PLCB1 PLCD3 PLCH1 PLCXD2 PLEK2 PLEKHB1 PLEKHG4 PLEKHH2 PLEKHN1 PLEKHS1 PLG PLGLB2 PLIN1 PLIN5 PLK1 PLK4 PLPP1 PLPP2 PLXNA1 PLXNA3 PLXNB3 PLXNC1 PM20D2 PMAIP1 PNCK PNMA8A PODXL2 POF1B POLA1 POLE2 POLQ POMK PON1 PON3 POR POSTN POU2AF1 POU2AF3 POU5F1 PPARGC1A PPFIA4 PPP1R14C PPP1R1A PPP1R9A PPP2R2B PPP2R2C PRAME PRAP1 PRC1 PRDM5 PRELID2 PRG2 PROC PRODH PRODH2 PROM1 PROM2 PROSER1 PROSER3 PROZ PRR11 PRR15L PRR19 PRRT2 PRSS12 PRSS16 PRSS21 PRSS22 PRSS3 PRSS8 PRTFDC1 PRUNE2 PSMC3IP PSRC1 PTAFR PTGES PTGFR PTHLH PTK7 PTPDC1 PTPN13 PTPN20 PTTG1 PWWP3B PXMP2 PYCR1 QDPR RAB17 RAB25 RAB26 RAB27B RAB36 RAB38 RAB42 RACGAP1 RAD51 RAD51AP1 RAD54B RAD54L RADX RAMP1 RAMP3 RANBP3L RARRES2 RASA2 RASAL1 RASEF RASGEF1A RASSF3 RASSF8 RASSF9 RAVER2 RBKS RBL1 RBP4 RBP5 RBP7 RCAN1 RCAN3 RCC2 RCL1 RCOR2 RDH16 RDH5 RDM1 RECQL4 REEP6 REG3A RELT REN REST RFPL4B RFX3 RGN RGS1 RGS2 RGSL1 RHBDL2 RHBG RHCE RHCG RHEBL1 RHEX RHOF RHOV RHOXF2B RIBC2 RIDA RIF1 RILP RIPPLY1 RIPPLY3 RMI2 RNASE2 RNASE4 RNF144A RNF17 RNF24 RNF39 RNFT2 ROR1 RORC RRM2 RSPO2 RTKN2 RTL4 RTP3 RUMY1 RUMY2 RUMY4 RUNDC3A RUNDC3B RXRG S100A11 S100A14 S100A2 S100B SAA1 SAA2 SAA4 SACK1B SACS SALL2 SALL4 SAMD12 SANBR SAPCD2 SARDH SASS6 SBK1 SCIN SCN4A SCRN1 SCTR SCUBE1 SDS SDSL SEC14L2 SEC14L3 SEL1L3 SELE SELENBP1 SELENOP SELP SEMA3C SEMA3E SEMA4A SEMA4D SEMA6A SERPINA1 SERPINA10 SERPINA11 SERPINA3 SERPINA4 SERPINA5 SERPINA6 SERPINA7 SERPINC1 SERPIND1 SERPINE1 SERPINF1 SERPINF2 SERPING1 SEZ6 SFI1 SFN SFRP2 SFRP5 SGCE SGO1 SGO2 SGPP2 SGSM1 SH3BP1 SHBG SHCBP1 SHD SHF SHISAL2A SHMT1 SHOX2 SHPRH SINHCAF SIPA1L3 SIX1 SIX2 SIX4 SKA1 SKA3 SKIL SLC10A1 SLC12A1 SLC13A3 SLC13A5 SLC14A2 SLC16A11 SLC16A2 SLC16A3 SLC17A1 SLC17A2 SLC1A2 SLC1A5 SLC1A7 SLC22A1 SLC22A10 SLC22A11 SLC22A12 SLC22A15 SLC22A25 SLC22A3 SLC22A7 SLC22A9 SLC25A15 SLC25A18 SLC25A20 SLC25A24 SLC25A42 SLC25A47 SLC26A1 SLC26A9 SLC27A2 SLC27A5 SLC28A1 SLC29A4 SLC2A1 SLC2A2 SLC2A4 SLC2A5 SLC2A6 SLC2A9 SLC33A2 SLC34A1 SLC34A2 SLC35F2 SLC38A1 SLC38A3 SLC38A4 SLC39A10 SLC39A4 SLC41A1 SLC44A5 SLC45A2 SLC46A3 SLC47A1 SLC4A11 SLC4A3 SLC4A7 SLC51A SLC5A1 SLC66A2 SLC67A1 SLC6A1 SLC6A12 SLC6A13 SLC6A14 SLC6A15 SLC6A19 SLC6A2 SLC6A6 SLC6A8 SLC7A1 SLC7A10 SLC7A11 SLC9B2 SLCO1B1 SLCO1B3 SLCO2A1 SLCO2B1 SLCO4C1 SLFN13 SLITRK1 SMC1B SMC2 SMC4 SMPDL3B SMURF2 SNAP25 SOCS7 SOD1 SOHLH2 SORCS1 SORD SOX11 SOX4 SOX9 SP4 SP8 SPAG17 SPAG5 SPARCL1 SPATA13 SPATA17 SPATA18 SPATC1L SPATS2 SPC24 SPC25 SPDEF SPDL1 SPDYC SPEG SPHK1 SPIB SPIN4 SPINDOC SPINT1 SPINT2 SPOCD1 SPP1 SPP2 SPRYD4 SPTBN2 SPTSSB SRC SRD5A1 SRD5A2 SRGAP1 SRSF12 SSTR2 SSTR5 SSX1 SSX4 ST3GAL6 ST6GALNAC5 STAG3 STARD10 STARD5 STEAP4 STIL STK26 STK39 STMN1 STOX1 STRA6 STRIP2 STRN STXBP4 STXBP5 SUCLG2 SUGCT SULF1 SULT1A1 SULT1A2 SULT1B1 SULT1C2 SULT1C4 SULT2A1 SULT4A1 SUSD4 SV2A SYBU SYNGR3 SYNJ2 SYT1 SYT13 SYT8 TACC3 TAT TBC1D3 TBX10 TBX18 TBX3 TC2N TCF19 TCN1 TCTN2 TDO2 TDRD5 TEDC2 TENM1 TERB2 TERT TESMIN TET1 TEX15 TF TFAP2A TFAP2E TFF1 TFF2 TFR2 TGFA TGFBRAP1 THRSP TIAM2 TICRR TINAG TK1 TKFC TLDC2 TLR10 TM4SF20 TM4SF5 TM6SF2 TM7SF2 TMC5 TMED3 TMEFF1 TMEM100 TMEM130 TMEM132A TMEM176A TMEM176B TMEM220 TMEM237 TMEM252 TMEM45A TMEM51 TMEM61 TMEM65 TMEM72 TMEM82 TMEM88 TMPRSS13 TMPRSS15 TMPRSS3 TMPRSS6 TMT1A TMTC2 TNFAIP6 TNFRSF11A TNFRSF13C TNFRSF9 TNFSF15 TNFSF9 TNIK TNNT1 TNNT2 TONSL TOP2A TOP6BL TP73 TPBG TPPP2 TPRG1 TPTE TPX2 TRAF5 TRAIP TRAM1L1 TREH TREM1 TRHDE TRIM17 TRIM31 TRIM45 TRIM46 TRIM55 TRIM59 TRIM71 TRIP13 TRNP1 TROAP TRPC1 TRPM8 TRPV6 TSKU TSLP TST TTC22 TTC36 TTC38 TTC39A TTF2 TTK TTLL4 TTLL6 TTLL7 TTN TTPA TTR TTYH1 TUBA3C TUSC3 TXLNB TXLNG TYMS TYRO3 UAP1L1 UBASH3B UBE2C UBE2QL1 UBE2T UBXN10 UCHL1 UGCG UGT1A1 UGT1A10 UGT1A3 UGT1A4 UGT1A5 UGT1A6 UGT1A9 UGT2B10 UGT2B15 UGT2B28 UGT2B4 UGT2B7 UGT8 UHRF1 ULBP1 UNC13A UPB1 UPK3A UPP2 UQCRQ UROC1 USH1C USP43 VANGL2 VCX3A VDR VEGFB VEPH1 VIL1 VIPR1 VNN2 VSIG1 VSTM2L VSTM4 VTCN1 VTN VWA5B2 VWDE VWF VXN WASF1 WDHD1 WDR62 WDR76 WNK1 WNK2 WNT10A WNT7B XDH XPNPEP2 XRCC2 XRCC3 YEATS2 YJEFN3 ZBED2 ZBTB12 ZBTB16 ZBTB26 ZBTB34 ZC2HC1A ZC3HAV1L ZDBF2 ZDHHC13 ZDHHC20 ZFP30 ZG16 ZG16B ZGRF1 ZIC2 ZIC5 ZIK1 ZKSCAN8 ZMYND12 ZNF100 ZNF107 ZNF117 ZNF124 ZNF14 ZNF169 ZNF208 ZNF213 ZNF215 ZNF229 ZNF239 ZNF257 ZNF273 ZNF28 ZNF280B ZNF284 ZNF292 ZNF296 ZNF300 ZNF320 ZNF347 ZNF354C ZNF385B ZNF391 ZNF404 ZNF415 ZNF43 ZNF430 ZNF431 ZNF432 ZNF439 ZNF468 ZNF486 ZNF492 ZNF496 ZNF506 ZNF519 ZNF525 ZNF532 ZNF578 ZNF607 ZNF608 ZNF611 ZNF648 ZNF665 ZNF676 ZNF681 ZNF682 ZNF695 ZNF699 ZNF70 ZNF711 ZNF714 ZNF727 ZNF737 ZNF738 ZNF793 ZNF813 ZNF816 ZNF827 ZNF83 ZNF85 ZNF860 ZNF880 ZNF883 ZNF93 ZNF98 ZPLD1 ZSCAN20 ZSWIM5 ZWINT

Column: mmc13.xlsx-LUAD-id
Caption: Table S12. Changes of mRNA in the high CPI group across TCGA 33 cancer types, related to Figure 5
Genes (290): ABCA4 ACMSD ADAM12 ADGRB2 ADGRF1 ADGRF4 AGR2 AGR3 AKR1C1 AKR1C2 AKR1C3 ALDH1A2 ALDH3A1 ALPG AMBP AMN AQP3 AQP7 ARK2C ARMC3 ARSL ASPG ATP13A5 AVIL B3GALT5 BARX1 BHLHE41 BICC1 BRDT C11orf86 C1QL1 C2CD4C C6orf141 CA8 CA9 CACNA1I CACNA2D1 CACNG4 CALCA CALML5 CBR1 CCBE1 CD109 CD274 CDH15 CDH2 CDH3 CDKN2A CDKN2B CEACAM5 CFAP91 CGA CHIA CHRNA1 CHST6 CHST9 CILP CKMT1A CKMT1B CLSPN CLSTN2 COL11A1 COL11A2 COL13A1 COL22A1 COL25A1 COL7A1 COLGALT2 CPB2 CPLX2 CPS1 CRLF1 CXCL6 DACT2 DCHS2 DCLK1 DDC DDIT4L DHRS9 DMBX1 DNAH11 DNAH12 DNAI1 DNAJC22 DPF1 DRC1 DSC3 DST EGFR ENO3 EPHB2 ERICH3 ETNPPL EYA2 EYS F2 FAM171A2 FAT2 FCGBP FGA FGB FGG FGL1 FHAD1 FHOD3 FLG FN1 FOLR1 FOXD1 FREM1 FRMD5 FSTL4 FUT9 FXYD3 FXYD4 FZD10 GABRP GAL GALNT16 GBP6 GCNT1 GJB1 GKN2 GLTPD2 GPR156 GPR161 GPR87 GPRC5C GPX2 GREB1L GRIK5 GRM5 GSTA1 HACD1 HAL HAVCR1 HGD HHLA2 HIVEP3 HMGA2 HOPX HOXB9 HTR1D IFNE IGF2BP2 IGF2BP3 IGSF10 IL17RD IL36RN INHA INSL4 ISL1 ITGAM ITGB3 ITGB8 ITPRID1 IVL KCNQ2 KIF1A KIF3C KRT40 KRTCAP3 L1CAM LRRIQ1 MACF1 MAP1B MCOLN3 MED12L MELTF MGAM MPP2 MSLN MSMB MTARC1 MTCL1 MTCL3 MUC16 MYO3B NACAD NCAM1 NETO1 NFATC2 NMNAT2 NNMT NPW NR0B1 NTN1 NTS NWD1 NYNRIN OCA2 ODAD2 ODC1 ORM1 ORM2 P2RX7 PADI1 PADI2 PADI3 PAEP PAH PAX9 PCDHGC5 PCSK2 PCSK9 PDE4D PEG10 PGBD5 PGC PITX2 PLA2G10 PLA2G4A PLEKHS1 PLPPR1 PLXNB3 PPARGC1A PPFIA4 PROM1 PTPRH PTPRZ1 RAB3B RASD1 RIMS2 RNF186 ROR1 RP1 RPL9 RTN1 RUFY4 S100P SAMD9L SCD5 SCGB3A2 SEMA3A SFTA2 SFTPB SHOX2 SLC14A2 SLC16A4 SLC28A3 SLC4A11 SLC4A8 SLC51A SLC51B SLC5A1 SLC60A1 SLC6A20 SLC6A3 SLC7A2 SLC9A3 SLC9A4 SLCO1B3 SLITRK5 SMC1B SMOC1 SOX2 SP8 SPEG SPINK1 SPINK4 SPTB STRA6 SYCP2 TACR1 TCIM TESC TFF1 TGM5 TIAM1 TMED6 TMEM63C TNC TNNT1 TRPM8 TSHZ2 TUBB2B UGT2B4 UGT8 VSIG1 VWA3A VWDE WDR49 WIF1 WT1 XDH ZBBX ZIC2 ZNF462 ZNF488 ZPLD1

Column: mmc13.xlsx-LUSC-id
Caption: Table S12. Changes of mRNA in the high CPI group across TCGA 33 cancer types, related to Figure 5
Genes (85): ACTL8 ADAMTS12 ADAMTS15 ADH1C AKR1C2 AKR1C3 AMTN APCDD1L CCDC8 CDH2 CDH6 CDKL5 CDKN2A CDKN2B CLSTN2 COL17A1 COL22A1 COL5A1 COL5A3 COMP CPA4 CSPG4 CT45A1 CT45A3 CT45A5 CYP27C1 DISP3 DMRTA1 ELAVL2 FBN3 FCGBP FN1 GARIN5B GPX2 GSTA1 GSTO2 HMCN1 HSPG2 ICAM5 IFNE INHBA IRX1 IRX4 ITGA8 KANK4 KIRREL1 KRT20 KRT75 LAMC2 LGALS7 LGALS7B MAGEA1 MAGEA10 MAGEA4 MMP10 MMP13 MTAP MUC16 MYO3B NLGN4X NTS NWD1 PAPPA PCDH19 PCDHGC5 PCSK5 PLEKHG4B PROX1 RHCG SAGE1 SCNN1G SEMA5A SHISAL1 SLIT3 SORCS2 SOX11 SPRR2E SPRR2F ST8SIA2 TENM2 TNC TRPV3 UNC5C UPK1B ZNF469

Column: mmc13.xlsx-MESO-id
Caption: Table S12. Changes of mRNA in the high CPI group across TCGA 33 cancer types, related to Figure 5
Genes (1216): A1BG AARD ABCA12 ABCA8 ABHD12B ABI3BP ABLIM1 ABLIM2 ABO ACACB ACE2 ACHE ACOX2 ACP5 ACSM1 ACSS3 ACTBL2 ACTG2 ADAMDEC1 ADAMTS15 ADAMTS3 ADAMTS6 ADAMTS8 ADAMTSL4 ADAMTSL5 ADCY3 ADCYAP1 ADGRD1 ADGRE1 ADGRG1 ADGRG2 ADGRG6 ADH1A ADH1B ADH1C ADH6 ADIRF ADORA2B ADRA1B AGFG2 AIM2 AK5 AK7 AK8 ALB ALCAM ALDH1A2 ALDH1L1 ALDH3B1 ALDH5A1 ALDH8A1 ALK ALOX12B ALPI ALPP AMHR2 AMN AMOT AMZ1 ANGPTL1 ANK1 ANKRD1 ANKRD22 ANKRD29 ANKRD30A ANKRD45 ANKS1B ANLN ANO4 ANO5 ANXA3 ANXA8 ANXA8L1 ANXA9 AP1S3 APCDD1L APOC1 APOC2 AQP1 ARFGEF3 ARHGAP18 ARHGAP28 ARHGAP32 ARHGAP44 ARHGDIG ARHGEF26 ARHGEF35 ARHGEF4 ARHGEF5 ARL4D ARTN ASPA ATL1 ATP6V0D2 ATP6V1B1 ATP7A ATP7B ATP8A1 AUNIP AURKA AURKB AURKC AXL B3GNT7 B4GALNT1 BARX2 BATF BBOX1 BCAM BCAS1 BCO2 BDH2 BDKRB1 BEGAIN BEX1 BICC1 BICDL1 BIRC5 BIRC7 BMAL2 BMP3 BMP4 BNC1 BRINP2 BTBD16 BTBD8 BTC BTG2 BUB1 C10orf105 C11orf52 C1QL4 C1QTNF7 C1S C1orf210 C1orf226 C20orf204 C2orf15 C3 C4A C4BPA C5orf46 CA12 CA9 CACHD1 CACNA2D1 CACNB2 CACNG6 CALB2 CALCOCO1 CALML5 CAMK2A CAMSAP3 CAPN6 CARNS1 CASP6 CATSPER1 CATSPERE CAV1 CBLN4 CCBE1 CCDC120 CCDC150 CCDC183 CCDC184 CCDC190 CCDC80 CCL13 CCL22 CCL26 CCL8 CCNA1 CCNE1 CD109 CD200 CD24 CD274 CD8B CDC20 CDC25A CDC25C CDC42BPG CDC45 CDCA2 CDCA5 CDCA7 CDCA8 CDH10 CDH2 CDH3 CDH8 CDK1 CDKL2 CDKN2A CDKN2B CDKN3 CDNF CDON CDS1 CDT1 CDX1 CELSR3 CEND1 CENPA CENPI CENPK CENPM CENPN CENPW CEP55 CFAP126 CFAP221 CFAP70 CFB CFC1B CFI CGN CHAC1 CHAD CHGA CHI3L1 CHL1 CHRM4 CHST4 CKAP2L CKMT2 CLCNKB CLDN15 CLEC4E CLEC5A CLIC3 CLIC5 CLRN3 CMYA5 CNIH2 CNKSR2 CNN1 CNTFR COBL COBLL1 COL25A1 COL5A2 COL7A1 COL9A2 COL9A3 CORO2B COTL1 CPA1 CPB1 CPEB3 CPNE7 CPO CRB1 CRB2 CRB3 CREG2 CRHR1 CRLS1 CRYGN CSPG4 CST2 CST6 CTAGE4 CTAGE9 CTLA4 CTNNA3 CTPS1 CTSB CTSE CTTNBP2 CXADR CXCL1 CXCL10 CXCL11 CXCL13 CXCL6 CXCL9 CXCR1 CXCR2 CXorf49B CYBRD1 CYP11A1 CYP21A2 CYP26A1 CYP27B1 CYP2J2 CYP3A4 CYP3A5 CYP4F11 CYP4F3 CYP8B1 CYSLTR2 CYSTM1 DAAM1 DACT1 DCAF12L2 DCBLD2 DCDC2 DCSTAMP DDAH1 DDIAS DDR1 DENND2A DEPDC1 DEPDC7 DGKI DIRAS2 DISP1 DKK1 DKK3 DLEC1 DLGAP2 DLGAP5 DLK2 DLL3 DLX1 DMKN DMRTC1 DMRTC1B DNAAF11 DNAH10 DNAH11 DNAH6 DNAH7 DNAH9 DNAJC22 DNAJC5B DOC2A DOCK11 DOCK4 DOK5 DOK7 DPF1 DPP4 DPP6 DPYSL3 DRC11 DRC12 DRC3 DRC7 DRD5 DSCAML1 DSP DST DTX4 DUSP10 DUSP15 DYDC2 DYNC2H1 DYNLRB2 E2F7 EDA EDIL3 EFCAB6 EFNA1 EFNA5 EFNB3 ELAPOR1 ELF3 ELMO3 EME2 EMP3 ENAH ENTHD1 ENTREP2 EPB41L4A EPB42 EPHA10 EPHB3 EPHB6 EPHX3 EPOP EPPK1 EPS8L1 ERCC6L ERICH5 ERMN ERN1 ERVFRD-1 ESCO2 ESRRG ETNPPL ETV4 EVA1A EVPL EVPLL EXO1 F12 F2RL3 FAAH2 FADS2 FADS3 FAM110C FAM153A FAM163A FAM167A FAM25G FANCB FANK1 FAT3 FAXDC2 FBLN2 FBN2 FBXO2 FGD4 FGF13 FGF18 FGF5 FGF7 FGF9 FHAD1 FHDC1 FHIP1A FHL3 FIBCD1 FIGN FLRT3 FLT3 FMO1 FMOD FN1 FOSL1 FOXC2 FOXD1 FOXE1 FOXL1 FOXP3 FRAS1 FRMD4B FRMD5 FRMPD1 FRMPD4 FRY FSD1 FXYD1 FXYD2 FZD2 GAB1 GABRB1 GABRB3 GABRE GAL3ST1 GAL3ST2 GALNT12 GALNT16 GALNT4 GALNT9 GARNL3 GAS1 GAS2 GATA4 GATA6 GBP5 GDF1 GDF15 GDNF GDPD5 GFPT2 GFRA3 GHR GINS4 GJC1 GK GLI2 GLIS3 GLP1R GNB3 GPC6 GPER1 GPLD1 GPM6A GPR143 GPR176 GPR20 GPR37 GPR84 GPRASP1 GPT2 GRAMD1C GRAMD2A GRB7 GREM1 GRIK2 GRIN2A GRIN3B GRPR GSDMC GUCY1A2 GYG2 H3C6 HAPLN1 HAPLN4 HAS1 HASPIN HDGFL3 HEPN1 HERC3 HES2 HGF HJURP HLA-DQA1 HLA-DQB2 HMGA1 HMGA2 HOGA1 HOOK1 HOXA2 HOXB9 HOXD13 HOXD9 HP HPGD HPN HPR HPRT1 HS3ST3A1 HS3ST6 HS6ST3 HSD17B2 HSD17B6 HSD3B1 HSD3B2 HSH2D HSPA12A HSPB7 HTR1B HTRA1 HTRA3 HYDIN IBSP ICAM5 ID4 IDO1 IFIT1 IFNG IGF2BP1 IGF2BP2 IGF2BP3 IGFALS IGFBP1 IGFBP5 IGFL3 IGSF5 IGSF9 IL12A IL17RE IL20 IL27RA IL2RA IL31RA IL32 IL4I1 ILDR2 INHA INHBA INHBB INHBE INMT INSYN1 INSYN2B IRAK2 IRX1 ISL2 ISM1 ISM2 ITGA2 ITGB4 ITLN1 ITLN2 IVL JAKMIP2 JAKMIP3 KANK4 KASH5 KCNA4 KCND3 KCNH2 KCNH5 KCNJ10 KCNJ12 KCNJ13 KCNJ9 KCNK5 KCNMA1 KCNN2 KCNN4 KCNQ5 KCNS1 KCNT1 KCTD4 KCTD8 KDR KIF14 KIF15 KIF23 KIF2C KIF4A KIF6 KIR2DL3 KISS1 KLC3 KLF15 KLF2 KLF4 KLHDC7B KLHL31 KLK1 KLK10 KLK11 KLK13 KLK7 KLK8 KNDC1 KRT14 KRT15 KRT17 KRT19 KRT34 KRT35 KRT39 KRT4 KRT5 KRT6A KRT6B KRT6C KRTCAP3 KY L1CAM LACTB LAMA3 LAMA4 LAMB3 LARP6 LAYN LCA5L LCN12 LCN2 LDLR LGALS8 LILRB4 LIMCH1 LIME1 LIN7B LINGO1 LINGO4 LIPG LIPH LIPM LONRF2 LOXL2 LRAT LRATD2 LRP11 LRP2 LRRC1 LRRC55 LRRN2 LRRN4 LSAMP LTBP1 LTC4S LVRN LYPD6B LYZ MAEL MAL2 MAMSTR MAP3K8 MAPK15 MAPT MARCO MARVELD3 MAST1 MAST4 MAT1A MCHR1 MCM10 MDH1B MEDAG MEGF6 MEIS2 MEIS3 MEOX2 METTL25 MFAP5 MFSD2B MGARP MGAT5B MIA MINDY2 MINDY4 MISP MLLT11 MME MMEL1 MMP1 MMP12 MMP7 MMP9 MORN1 MPPED2 MRAP MSI2 MSLN MST1 MST1R MSTN MTAP MTARC1 MTCL3 MTFR2 MTHFD2 MTUS2 MUC12 MUC16 MYB MYBL1 MYBL2 MYH7B MYLK MYO3A MYO5B MYO5C MYOC MYOZ1 MYRF NAV1 NAV3 NCAPG NCAPH NDN NDRG4 NECTIN4 NEFL NEFM NEK5 NELL2 NET1 NETO1 NETO2 NEU4 NEURL3 NEXMIF NFE2 NFIA NFKBIZ NHERF1 NHERF4 NINL NKAIN4 NKX2-5 NLGN4X NLGN4Y NMU NNAT NOS1AP NOX1 NPFFR2 NPNT NPPB NPR1 NPR3 NPTX1 NPTX2 NPTXR NPW NPY1R NR3C2 NRG1 NRG3 NRG4 NRGN NRIP3 NSG1 NTM NTNG1 NUF2 NYAP1 OBSCN OGN OLFM4 OLFML1 OR2A4 ORC1 OSBPL6 OSGIN2 OXCT2 OXTR P3H3 PABPC5 PAH PAK6 PALM3 PAPPA PAQR6 PARD3B PARD6B PATJ PAX6 PAX8 PAX9 PBX1 PCARE PCDH10 PCDH11X PCDH11Y PCDHA11 PCDHA12 PCDHA13 PCDHAC2 PCDHGA5 PCDHGA9 PCDHGB2 PCDHGC4 PCLAF PCMTD2 PCSK4 PCSK6 PDCD1LG2 PDCL2 PDE11A PDE1A PDE7B PDIA2 PDLIM7 PDPN PDZD2 PDZK1IP1 PEG3 PEX5L PGBD5 PGM1 PHACTR1 PHACTR3 PHLPP2 PHYHD1 PHYHIP PI15 PIF1 PIK3C2B PIMREG PIP5K1B PKD1L2 PKHD1L1 PKMYT1 PKP3 PLA2G12A PLA2G2A PLA2G4A PLA2G7 PLAAT5 PLAT PLB1 PLCB1 PLEKHA6 PLEKHA7 PLEKHB1 PLEKHG3 PLEKHH2 PLK1 PLLP PLXNA4 PLXNB1 PMCH POC1A POF1B POLE2 POLR3G POU2F3 POU3F1 POU5F1B PPARGC1A PPL PPP1R36 PPP2R2C PRDM16 PRG4 PRICKLE4 PRIMA1 PRKN PROCR PROS1 PRR11 PRR15 PRR15L PRR16 PRR5L PRSS16 PSAPL1 PSAT1 PSG4 PSG5 PTGFR PTGS1 PTHLH PTPN3 PTPRF PTPRN PTPRQ PTPRR PTPRT PTPRU PTTG1 PTX3 PWWP3B PYGM RAB17 RAB3B RAB40A RAB40AL RAD51 RAD54L RAET1E RAET1G RALGAPA2 RARRES1 RARRES2 RASGRF1 RASGRP4 RASSF3 RASSF8 RBFOX1 RBM24 RBMS3 RBP4 RBP5 RDH10 RDH16 REC8 REEP1 REG1A REG3G RERG RET RETREG1 RGL1 RGMA RGS4 RHBDL2 RHCG RHOU RHPN2 RIC3 RIMBP2 RNF182 ROBO1 ROR2 RORC ROS1 RPRM RRAD RRM2 RSPH1 RSPO1 RSPO2 RSRP1 RTBDN RXFP1 S100A2 S100A3 S1PR3 SAA1 SAA2 SACK1A SACK1E SAMD12 SAPCD2 SBSN SCARA3 SCD SCEL SCG3 SCN11A SCNN1A SCRG1 SDC1 SEC14L5 SELENBP1 SEMA3B SEMA3C SEMA4G SEMA5A SEMA6D SEMA7A SERPINA1 SERPINB10 SERPINB2 SERPINB7 SERPINE1 SERTM1 SFRP4 SGCG SGPP2 SGSM1 SH3RF2 SHCBP1 SHE SHOX2 SIRPG SKA1 SLAMF7 SLAMF8 SLC14A2 SLC16A10 SLC16A11 SLC16A3 SLC19A3 SLC1A4 SLC22A3 SLC22A5 SLC24A3 SLC25A41 SLC26A9 SLC28A3 SLC30A3 SLC34A2 SLC38A3 SLC39A14 SLC39A8 SLC43A2 SLC45A4 SLC47A1 SLC48A1 SLC4A4 SLC51A SLC6A12 SLC6A7 SLC7A2 SLC7A4 SLC7A5 SLC7A8 SLC9C1 SLC9C2 SLPI SMOC2 SMPD3 SMPDL3B SMTNL2 SNAP25 SNCA SNCAIP SNCG SORBS2 SOX6 SPACA3 SPAG17 SPATA12 SPATA6L SPC24 SPEF1 SPHK1 SPIN2A SPINK1 SPINK6 SPINT1 SPINT2 SPMIP5 SPOCD1 SPOCK1 SPOCK2 SPRR2G SSC4D SSTR1 SSTR2 ST6GAL1 STAB2 STAC STARD4 STC2 STEAP2 STEAP4 STK26 STK32B STOX2 STRIP2 SULT1A2 SULT1A3 SUSD4 SV2A SVOPL SYBU SYCP2L SYNE1 SYNE2 SYNM SYT14 SYT17 SYT4 SYT8 TBC1D9 TBX5 TCEA3 TCEAL2 TCERG1L TDRD10 TDRD5 TDRD9 TEDC2 TENM1 TENM2 TEX15 TFR2 TG TGFB1I1 TGM1 TGM5 THNSL2 THSD4 TICRR TINCR TJP3 TK1 TLR3 TM4SF1 TM4SF4 TM6SF2 TMC4 TMEFF2 TMEM132C TMEM151A TMEM158 TMEM171 TMEM176A TMEM176B TMEM255A TMEM37 TMEM98 TMOD1 TMPRSS3 TNC TNFRSF4 TNFRSF9 TNFSF13B TNFSF14 TNFSF4 TNIK TNIP3 TNNI1 TNNI3K TNNT2 TNS4 TOB1 TOX TOX2 TPD52L1 TPM1 TPX2 TRABD2A TREM1 TRHDE TRIL TRIM17 TRIM29 TRIM6 TRIM7 TRIP13 TRPV6 TSGA10 TSPAN2 TSPAN3 TTC22 TTK TUBA4A TUBAL3 TUBB2B TWIST1 UBD UBE2C UBE2S UBXN10 UCN2 UGT3A1 UHRF1 UPK1B UPK3B USP2 USP43 VANGL2 VEGFC VGLL3 VIPR2 VLDLR VSIR VSTM2L VTN VWA5A WDR62 WFDC2 WNT10A WNT3 WNT5B WNT7B WNT9A WSCD1 WT1 WWC1 WWC2 XIRP1 ZBTB41 ZBTB7C ZC2HC1C ZFP42 ZFPM2 ZFR2 ZG16B ZIC1 ZIC2 ZIC4 ZMAT1 ZNF114 ZNF395 ZNF467 ZNF483 ZNF704 ZNF711 ZNF727

Column: mmc13.xlsx-OV-id
Caption: Table S12. Changes of mRNA in the high CPI group across TCGA 33 cancer types, related to Figure 5
Genes (112): ADAMDEC1 ADIRF ALDH1A2 ALX1 ARHGAP33 ASTL ATP7B BCL2L10 CACNA2D1 CAPSL CCDC150 CCNE1 CDC20B CDKN2A CDKN2B CFAP276 CFTR CIMIP1 CLEC18B CLEC2L COL13A1 COL9A1 COMP COX6B2 CRABP1 CTCFL CTTNBP2 CYP3A5 DEFB1 DMBX1 EDAR FAM133A FAM135B FAM181B FOXA1 FOXD2 FOXD3 FOXG1 FREM1 FSD1 FXYD7 GARIN5B GATA5 GJB5 GPC2 GRIK3 GSTA1 HHIPL2 HIF3A HOXA10 HOXB13 HOXD13 IGF2 IGF2BP3 INHBE INS-IGF2 JCHAIN KIRREL2 KRT23 LCNL1 LIN28B LRP2 LRRN1 MGAT5B MMP12 MYOM3 NKX6-1 NPHS1 NTS ONECUT2 OTX1 OVGP1 PCK1 PDE8B PGR PKHD1L1 PLPP4 PPP2R2C PROM1 PRSS1 PTGDS PTPN13 RARRES1 RIMS3 RSPO3 SAMD11 SCGB1A1 SCGB2A1 SIX1 SLC6A15 SLC7A9 SLITRK2 SMIM24 SPOCK3 ST8SIA3 STAC2 STK32B SULF1 SYT2 TBX18 TF TNNC1 TRHDE TTLL7 UNC5C VGLL1 WDR38 ZIC1 ZIC2 ZIC4 ZIC5 ZNHIT2

Column: mmc13.xlsx-PAAD-id
Caption: Table S12. Changes of mRNA in the high CPI group across TCGA 33 cancer types, related to Figure 5
Genes (100): ACHE ACMSD AMY1A AMY2A AQP12A AQP12B AQP8 ARHGDIG ATP7B B3GALT5 BTNL8 CACNG6 CALHM3 CASR CDHR2 CDKN2A CDKN2B CELA2A CELA2B CELA3B CHRDL2 CLPS CPA1 CPA2 CPA6 CREB3L3 CREG2 CTRL CUZD1 CYP2C18 CYP2C19 CYP2C9 CYP4F3 DEFB1 DES DRD1 EDIL3 FAM81B FCGR3B FER1L6 GAS2L3 GPHA2 GREB1L GUCA1C H3C6 HAS1 HMGCS2 HPD IGF2BP3 IL6ST KCNA7 KCNJ3 KLK1 LBP LMO3 LRRC31 MACF1 MEGF10 MT1G MT1H MUC17 MYLK2 NCOA2 NCR3LG1 NHERF4 NPC1L1 NR1I2 NRG3 P2RX1 PCDHGB2 PCDHGB5 PCDHGC5 PGA3 PGA4 PGA5 PLA2G1B PNLIP PNLIPRP1 PNLIPRP2 PRKCG PTF1A RBPJL REG1B REG3A REG3G SCRG1 SERPINI2 SIM1 SLC13A2 SLC13A5 SLC9A2 SLC9A4 SLC9B2 SMIM24 SYCN TMEM52 UGT1A1 UPK3A XPNPEP2 ZDHHC20

Column: mmc13.xlsx-PCPG-id
Caption: Table S12. Changes of mRNA in the high CPI group across TCGA 33 cancer types, related to Figure 5
Genes (576): AADAC ABCC3 ABCC6 ABTB2 ACSF2 ACTL8 ACTN2 ADAM33 ADAMTS4 ADCYAP1R1 ADD2 ADGRV1 ADH1B ADORA2A ADSS1 AGRP AKAP5 AKR1B1 AKR1C2 ALAS1 ALDH1L1 ALKAL2 ALOX15B ALPL AMDHD1 AMER2 AMHR2 ANGPT2 ANGPTL1 ANGPTL7 ANKRD2 ANKRD53 AOX1 APOA1 APOC1 APOE AQP2 AQP5 AREG AS3MT ASAP3 ASB4 ASPG ASPHD2 ASXL2 ASXL3 ATP10B ATP4A AZGP1 BCAN BCHE BHMT BHMT2 BTBD17 C11orf86 C14orf180 C16orf82 C19orf33 C1QL1 C1QL2 C22orf42 C2CD2 C3 C6orf132 CA9 CACNA1E CACNA2D1 CALN1 CASKIN1 CBLN2 CCBE1 CCDC69 CCL19 CCL21 CCN5 CCNT1 CDH8 CDKL5 CDKN2A CDO1 CELA1 CES1 CFAP95 CGA CHAD CHD5 CHL1 CHRDL2 CHRM1 CHRM3 CHRNA2 CHST9 CIDEC CIMIP2B CKMT2 CLDN1 CLDN2 CLEC4M CLRN1 CLVS2 CNFN CNTFR CNTN1 CNTN5 CNTNAP2 CNTNAP4 COL19A1 COL20A1 COL26A1 COL4A3 COPZ2 CP CPB1 CPN2 CPNE9 CRHBP CSDC2 CSMD3 CST2 CTH CXCL14 CYP11A1 CYP11B1 CYP11B2 CYP17A1 CYP19A1 CYP21A2 CYP2W1 CYP3A5 CYP4B1 CYSLTR2 DACH2 DAPL1 DCHS2 DDI2 DES DGKB DGKI DGKK DHCR24 DIRAS3 DISP3 DMGDH DMP1 DNAI3 DOK5 DPYSL5 DRC12 DSEL EBF2 ECEL1 EFNB3 EGLN3 EGR4 EIF3C ELAVL3 ELMOD1 EMID1 EMILIN3 ENPP3 EPCAM EPCIP EPHA3 EPHA6 EPHX1 EPHX2 EPN3 ERBB4 ERN2 ESM1 ETNPPL ETV3 EYA3 EYA4 F10 F12 FADS6 FBLN1 FBN2 FBP1 FCN2 FDX1 FDXR FERMT1 FGFR2 FGFR4 FGFRL1 FHIT FIBCD1 FIGN FITM1 FMO1 FMO5 FN1 FNIP2 FOLR1 FOXC2 FOXL2 FOXL2NB FUT9 G0S2 GABRA2 GADD45G GALM GATA5 GCGR GCKR GCOM1 GDF10 GDF6 GFAP GHRH GIPC2 GPR139 GPR17 GPR173 GPR37 GPR85 GRB14 GRIA1 GRIA3 GRIK3 GRPR GSTA1 GSTA2 GSTA3 GTF2A1 HAPLN2 HAPLN4 HHIPL2 HOMER1 HOXA10 HOXA9 HOXD10 HPD HSD3B2 HSPB6 HTN3 HTR1A IGDCC3 IGDCC4 IGF2BP2 IGFN1 IGSF9B IL15 IL1R2 IL6 IL6ST INHBA INS IP6K3 IPMK ITGB3 KCNA3 KCNA4 KCNB1 KCND2 KCNG3 KCNH7 KCNIP1 KCNIP4 KCNJ9 KCNK2 KCNN3 KCNQ1 KCNT2 KIAA1210 KIF5A KIRREL1 KISS1R KLF15 KLF7 KLHL23 KLHL32 KLK1 KLK3 KLK4 KRT9 KRTAP5-2 LAMC3 LAYN LGI1 LIN28B LINGO2 LIPE LOXL3 LRRC8E LRRN4CL LRRTM3 LRRTM4 LSP1 LUZP2 LY6D MACF1 MAG MAGEE2 MAMSTR MAP3K15 MAPK4 MARCO MASP2 MC2R MC4R MCF2 MCHR1 MCOLN2 MCOLN3 MDGA2 MDK MEX3B MFAP4 MFAP5 MGARP MGAT5 MGST1 MINAR1 MKX MLXIPL MMP1 MMP16 MOCOS MPZL3 MRAP MST1 MT1E MT1F MT1G MT1X MT2A MUC12 NBPF15 NCOA2 NDST3 NETO1 NEUROD1 NFATC2 NGEF NHSL3 NKX6-1 NMNAT3 NNAT NPPC NPY NR0B1 NR0B2 NR1H4 NR5A1 NRG1 NRTN NRXN1 NTNG2 NTSR1 ODAD2 ODAM OGN OLFM3 OMD OPLAH P2RX7 PACSIN3 PALM2AKAP2 PAPSS2 PAQR5 PCDH11X PCDH17 PCDH9 PCDHA11 PCDHA2 PCDHA4 PCDHA5 PCDHGA1 PCDHGA2 PCDHGA4 PCDHGA6 PCDHGA7 PCDHGB1 PCDHGB6 PCP4 PCP4L1 PDE3A PDZRN3 PEX11G PFKFB3 PFKP PGAM2 PHACTR1 PHYHD1 PI16 PIF1 PIRT PITX1 PKIB PLAAT5 PLEK2 PLPPR3 PLPPR4 PLXNC1 PMP2 PNMT POMC PON1 PON3 POSTN POU3F2 PPAN-P2RY11 PPFIA2 PPFIA4 PPP1R17 PPP1R1B PPP4R4 PROK1 PRSS50 PSD3 PTGDS PTH1R PTHLH PTN PTPRO PTPRQ PTPRZ1 PWWP3B QPRT RAB34 RAB38 RAET1G RALGAPA2 RAP1GAP RAPGEF6 RARRES2 RASAL1 RASSF6 RBM47 RBP1 RBP2 RBP4 REEP6 REG3G RGN RGS4 RIPOR3 RNF182 RNF39 RPS6KA6 RSPO1 SAA1 SAT2 SAXO5 SCARA5 SCN9A SCNN1A SERPINE1 SERTAD4 SFRP5 SH2D4A SHBG SHH SHOC1 SHOX2 SIGLEC11 SINHCAF SLC13A2 SLC16A11 SLC16A9 SLC1A6 SLC22A3 SLC27A6 SLC32A1 SLC38A3 SLC47A1 SLC4A10 SLC4A11 SLC51A SLC51B SLC6A15 SLC6A9 SLITRK1 SLITRK3 SLITRK4 SLITRK5 SLITRK6 SMAD9 SMOC1 SNCA SNCB SNCG SOX11 SP5 SPATA46 SPHKAP SPINK4 SPMIP5 SPMIP6 SPP1 SPRED3 SST SSTR1 SSTR5 ST8SIA5 STAR STC1 STC2 STMN2 SULT1E1 SULT2A1 SYNC SYT11 SYT17 SYTL5 TAC3 TAFA3 TAFA4 TBX20 TCEA3 TESC TFAP2C TFPI2 TGFBRAP1 THBS1 THNSL2 THSD7B TLCD1 TM6SF2 TM7SF2 TMEFF2 TMEM114 TMEM132D TMEM220 TMEM229A TMEM255A TMEM52 TMEM61 TMEM97 TMTC4 TNFAIP6 TNNC1 TNNC2 TNNT2 TP53TG3B TPD52L1 TREM1 TRH TRIM58 TRIM61 TRIM67 TRPC6 TSPAN5 TST TYRP1 UHMK1 ULBP1 UNC5D USH1G USP12 UST UTS2 VEPH1 VPREB3 VTN VWDE VXN WFDC2 WFIKKN2 WNT11 WNT4 XG XIRP1 XKR7 ZC3HAV1L ZDHHC19 ZDHHC20 ZNF281 ZNF354C ZNF385B ZNF699 ZNF727 ZNF804A
